Paper: PMC9345398 (part 3 of 14)
Gene lists read by software from the paper's tables and supplementary files (Rummagene). Names were converted to human gene symbols, whatever the organism studied; row order is not kept.

Column: CTM2-12-e886-s009.xlsx-Human-Target_Gene
Genes (1822): CHGB, LDLRAD3, DLGAP2, CEP70, HERC1, POSTN, ATP2B1, HIVEP3, ST18, ZNF2, DPP10, HSPA8, RRAD, FBXW5, WFDC1, ADAMTS3, PDP1, TXK, ASAP1, CPNE5, MGAT4C, SLC24A3, QKI, PTPRO, ANXA5, PTPRM, TSPYL1, COL11A1, DUSP5, ROBO1, CLMN, ANK2, OSBPL6, PYGL, PRICKLE1, KITLG, CALY, SETBP1, DOCK9, GAB2, LZTS1, SPATA6L, OPRK1, HIVEP1, CCSER1, ARHGEF7, EFR3B, PIK3R1, DNER, DYNLL2, SPECC1, NGB, CDH11, DIAPH2, PENK, SAMD3, NBL1, GNB2, FIGN, VSTM2B, FAT1, EGR3, PKP4, SPOCK2, CALM1, OLFM3, VGF, TMEM130, GDPD5, RANBP1, GALNT10, LAMP5, GLUL, MTA3, KCNH1, FA2H, KCNK2, STXBP1, FAM161A, DLC1, CA10, ITGA8, CNTN3, SYT4, PALMD, HSP90AB1, ATP10A, NLGN4Y, ITGA9, RPL37A, SLC1A3, SPOCK3, NPFFR2, KIF26B, SMURF1, AMOTL1, RIMS1, PLCB4, PTPRK, APBB2, KCTD16, THY1, DLG1, OR2L13, TPI1, EDIL3, FNDC5, ABCA8, AGAP1, PRKCB, LRRC8B, XYLT1, CCDC85B, NEO1, EGR1, VWC2L, GNG4, BCAS1, SLC2A13, ASTN2, LRRTM4, YPEL3, ATP6V1E1, WDR82, RASSF3, KCNC2, FAP, ATP6AP1, ENOX1, DGKG, ELMO1, GRIN1, ANK3, TUBB2A, TRPC5, PCED1B, BRSK1, COL5A1, GABRA5, CNTN4, PTMA, RCN2, CAMK2D, GRINA, GRM8, CHST1, PRKCE, C14orf132, MYO16, SLC35F1, PDE4A, VSNL1, ISLR, ANKRD18B, NEFH, TSPEAR, CHGA, RBM20, DGKH, LRRC2, CELF2, PCSK1N, CRYM, MT-CO2, GPR26, ADCY1, DYRK2, CADM4, ITPR2, PRNP, BEX4, KCNMA1, MFGE8, NLK, SLC17A7, AP2S1, ZNF804A, TEX30, IL1RAPL2, TF, DGKZ, PLEKHH2, ERBB4, MT-CYB, GRIK2, KCTD1, PTPRG, PCSK1, KCNJ4, PRKACB, YWHAE, OSBPL5, ANXA1, NAP1L5, PFN1, SPHKAP, FOXP2, PLEKHA5, KCNH7, GALNT18, NPY, FREM1, ST6GAL2, PDZRN4, ANKRD30BL, SLC6A1, MAN1C1, ZNF536, SEMA5A, ERC2, FILIP1, PPIA, ADAMTS17, NEFL, CADM3, FASN, HIP1, NAV1, P2RX7, NXPH1, LNX2, TLL1, HEPACAM, TMEM233, TCF4, KBTBD12, GPC5, CALCRL, PRSS12, KCNV1, RAMP1, TTC9B, FLRT2, GNB4, EPB41L4B, NRP1, TSHZ2, ROCK2, DGKD, GHR, SKP1, NPTX1, CCNI, GSG1L, ENTREP2, PHACTR1, ATRNL1, PPP1R21, CLU, SGCD, NOS1AP, TENM4, ANKRD31, C1orf115, RTN4, CTDSPL, EGFR, PCP4, BEX5, FAM171A2, PTGER3, EPHB6, RNF152, ADARB2, HYDIN, GLCCI1, NDFIP1, TMEM117, SCML4, ELAVL2, CCDC50, GLRA3, NOL4, SPON2, DIXDC1, LRFN4, SLC5A8, ONECUT2, RGS6, JUND, MICAL2, TMEM132C, STMN1, TNIK, EVI5, NAT14, PPP1R9B, RAB3C, PDE10A, LTK, MAML2, MBOAT2, PTMS, CD22, GABRR1, ANTXR2, SGCG, CHD5, KCNAB1, GAPDH, MAN1A1, RGS20, LY6H, GABRB2, ZNF571, DPY19L3, ATP1B2, SLC30A3, RXFP1, GRIA2, CXXC5, SERPINI1, CAMK2G, DNAH7, SLC44A5, ZNF521, DGKI, PCSK2, YJEFN3, CALM3, EEPD1, NPAS4, ARHGAP18, TSPYL4, SYT1, TRIML2, ARL4A, ESR1, SORCS3, SARAF, MALRD1, CDH20, ALCAM, COX4I1, CREG1, CHST15, DYNC1LI1, ENC1, DSCAML1, RPSA, NR1D2, IGSF3, GDAP1, C6orf141, JMJD1C, EIF1, NPTN, PDLIM5, CTH, PROS1, ADD3, KCNA2, DAPK1, HSP90B1, DNM1, EML6, CHN2, CACNB2, ADRA2A, GNG7, TRIM2, DNAJA4, ANO3, GPX4, RTN1, IL1RAPL1, PDZD2, ENPEP, MPDZ, TMEM108, CD24, NRIP1, UNC5D, CPE, CTBP1, SLC44A1, STAMBPL1, PRKCI, SEC62, DCC, TECTA, RANBP17, SLC1A2, SUMO3, MYOM2, SCAND1, TPMT, CHRM2, LPAR1, RECK, CHI3L1, KLHL5, PRLR, CTNNA3, SH3RF3, DNAJC1, PHACTR2, TMTC4, OLFML2B, ARSJ, ERC1, ARHGAP15, C1R, PEX5L, SYNJ2, TTYH3, VLDLR, DIP2A, HS6ST1, OXR1, UNC5C, PCP4L1, MYOF, AFF1, TBL1X, TMEM259, BAIAP3, POU6F2, TRERF1, RCN1, CPNE2, KCNIP2, CDCP1, TMEFF2, SHC3, MED12L, DOCK5, DUSP1, RAB27B, KIF1A, TOLLIP, PXDN, DTWD1, THSD7A, GRM5, TCERG1L, IGSF11, SYT6, BCAS2, TPD52L1, RAPH1, MT-ND2, RIMS2, SEMA6B, KCNN3, NLGN1, KLHL29, MT-ND1, LTBP1, FREM3, RNF19A, PPP1R15A, YWHAB, FRMD3, PLD5, MYH9, BCAN, ELOVL2, BEX2, RBP4, ZBTB20, NEBL, PLCL1, PLA2G4A, PLLP, PTPRS, SPIDR, ABLIM2, BSG, PSRC1, ATP1B3, CDK14, SMAD3, TWIST2, COL7A1, SCN3B, B4GALNT3, KIAA2012, RNF182, GLDC, PLP1, RNF144A, OSBPL1A, TNC, ATP2A2, NTNG2, BDNF, ABO, CADM2, PDIA5, MKX, EPHA3, BAIAP2L2, PHLDB2, CLTB, SYN1, DDR2, CDK5R1, STMN4, DPYSL2, CTNND2, LRRC7, LRP4, PDE7B, RPL38, ECM1, REEP2, CDK18, MIDN, ZNF608, TUBA1A, FRMPD4, CADPS2, AHI1, HECW1, NMNAT3, CRYBG3, DCLK1, KCNIP4, SYNPO2, MTUS2, SYT5, RIMBP2, DDAH1, MYO1D, COBLL1, LHFPL3, DAPK2, PLCB1, RFTN2, FAM217A, SORBS2, BMP6, ILDR2, IQCJ-SCHIP1, PKD1, TENM2, BRINP3, EMB, MOBP, FRMD4B, MMP16, DTNA, CCBE1, ABLIM3, NPTXR, TLE4, ACTB, MEGF10, MT-CO3, RGMA, PKM, PAM, TRPC6, NREP, EXOC3L2, ZFHX3, PDE8B, AK5, BCL11A, CACNA2D3, RNF187, ARHGAP12, PTGDS, DCHS2, TMEM160, TRHDE, SDK1, CDC50A, PPARG, ATP1A1, ARHGAP31, SLC6A7, DPP4, FAM153A, BCL2, PMP22, ESR2, KCNJ6, PAPPA, INPP4B, GALNTL6, SDK2, ZNF385D, LIPC, GALNT2, RGS7, STRIP2, PLCH1, SPDYE6, NKAIN3, MTPN, FSTL5, RGS9, FRY, MGAT5B, SCN3A, SPATS2L, UQCR10, ST8SIA4, ACTG1, TMC1, SYT10, DENND3, ZMAT4, RALYL, RTN4R, SLC12A2, VWC2, TRPM3, ZBTB18, THRB, HES4, PCDH11X, NECAB1, RASSF4, CNTN6, RFX3, LINGO1, TGFA, SIDT1, DMC1, COL4A5, CACNB4, SCRG1, CAMK4, TSPAN5, GRIK1, HIVEP2, INO80D, OXCT1, EMID1, NEUROD6, HOMER1, NXPH2, CNTNAP4, GAP43, BAIAP2, FAS, TBC1D1, TBC1D9, SYN2, NBPF19, SULT4A1, NKAIN2, CACNG3, SIK2, GFRA1, FGF14, PLXNA4, ELOVL5, RYR3, PRKAR2B, SERINC3, SMOC1, FAM107B, PDZRN3, CAMK2N1, PREX2, ASS1, SLC4A3, MAML3, BTNL9, GALNT14, TUBA1B, ASXL3, NGEF, DLG5, PRKCQ, SPOCK1, LRRK1, NETO1, MEF2C, SEMA3E, CPNE4, MDGA1, ADCYAP1, EML1, RFTN1, PTPRQ, ZNF827, FCHSD2, EPHA7, LGR5, SHISA6, FAR2, ANKRD6, IGSF10, CHRDL1, ABCC3, WIPF1, UBE2QL1, PLOD2, ST8SIA5, CDH4, ZFHX2, PPFIBP1, MTA1, ARL6IP5, MLIP, CNIH3, XRCC2, CDK5R2, NEFM, GRM4, ART3, GALNT7, CRLF3, KCNQ3, GDI1, CNTNAP2, LGR6, MGAT5, EFHD2, TUBA4A, MDGA2, RFX2, NSMF, GAD1, TESPA1, TBC1D19, CRH, KLHL14, SPRN, YWHAZ, UBE2E2, CDH9, HS3ST2, SNPH, SH2D1B, B4GAT1, CHMP4B, FAM135B, PDE4B, PRKD1, NWD2, ABLIM1, GALR1, CREG2, BEX1, MAP3K5, SCN9A, LRP1B, PTPRZ1, TMEM158, DACH1, NEK11, ROR1, B3GAT1, GPC1, TTYH2, ASPNAT, MARCKSL1, ATP2B4, CYCS, GALNT16, RAB6B, PRELID2, SCARA3, GNAO1, PEBP1, KIAA0319, CARTPT, DISC1, C1QTNF4, ST8SIA1, DGKB, PCDH9, KCND2, NAP1L3, CYP26B1, MTUS1, PTK2B, FBXL7, RAP1GAP2, COXFA4, ASPA, ITGB8, RAP1GDS1, C11orf87, MMD2, SEMA3A, PI4KA, FHIP1A, GADD45GIP1, MT-ND5, NR4A2, CDH8, R3HDM1, ETV5, BTBD9, GABBR1, ITGAL, RIMS3, NBEA, MTCH1, NOVA1, STXBP5, NCKAP5, EPHA5, CRYAB, BCOR, FSTL4, CDK5RAP2, AGBL4, GPHN, SCG5, RTN4RL1, NDUFS5, CACNA2D1, HSPA1B, SNCB, RBFOX3, HSPA1A, SEMA3D, C3orf70, GNAL, ATXN1, RTTN, RHOJ, HS6ST3, TOX3, ADAMTS16, SON, HSP90AA1, CEMIP, ACTN1, CKB, GOLIM4, MPPED1, ANLN, SLC8B1, IPO5, CTNNB1, ITM2C, ARHGAP22, DSCAM, ST6GALNAC5, FGD6, FGFR1, TTLL5, RASGEF1B, CA4, C8orf34, NSF, PRUNE2, PRKCA, PRR7, SHC4, TJP1, GLIPR1, FUT8, LCORL, PSD3, RIT2, CDH12, BBLN, KCNF1, CSMD3, SLC5A11, GSN, NRSN1, POU3F1, HES1, SYNGR1, DUSP2, FOXN2, PRPS2, STARD13, CTSB, ADTRP, APLP1, SEL1L3, NR4A1, RNF220, LY6E, KCNMB4, NCAM2, STAT4, PODXL2, ASB14, STAB1, KCTD8, CCSAP, ARHGEF3, FGFR2, FBLN7, CDH13, ADRA1A, ERG, PID1, PABPN1, COL19A1, TMEM59L, ATP1A2, GRIA4, RAB11A, SAMD5, BEGAIN, CDK6, PRKG2, TOMM20, TMEM132A, GRIN3A, CLSTN1, SLC25A22, CDH18, MT-CO1, ENPP2, CNTNAP3B, BARD1, ATP6V0E2, NCOA3, CPNE7, SCG3, GAS7, PPP4R4, SST, PPP2R2C, DNAH6, KCNJ8, CRIP2, NCDN, TMEM184C, NPAS3, NELL2, XKR6, SNRNP70, STK32B, PRELID1, SLCO2A1, MAGI3, GPR22, PSAP, SYNDIG1, TRPC4, KCNQ5, CNP, COL24A1, HINT1, FRAS1, NELL1, B2M, DPYD, MCC, SUSD4, FBN1, COL26A1, B4GALT2, SEZ6L, MRAP2, GLRA2, MICAL3, ZNF697, SORCS2, CTXN1, CDC14A, UPP2, TSHZ3, ZFAND5, RCAN3, ARHGAP28, NR3C2, CTXN3, BRSK2, CCDC68, KCNH5, HNRNPH1, PLXDC2, KLC1, CDH7, CAP2, ALPL, GLIS3, PDE5A, RNASE1, LRRN1, FAM163A, SLC22A17, DOCK2, RSPO2, ZNF428, PTCHD4, HTRA1, EPS15, RASGRF2, MME, TLN2, FEM1B, PTK7, SORCS1, HOPX, SHANK2, NALF1, EXTL3, EIF2AK3, MAST4, COL9A1, DIRAS1, GTF2IRD2, DOK6, FOXP1, HYCC1, BMAL2, SHROOM3, NRN1, RNF11, CABP1, PTPN13, HTR2A, PITPNM2, SV2A, MN1, EPHA4, NUDT10, C12orf42, XKR4, PIP5K1B, ACVR2A, SLIT1, MYLK, RGS12, PDE1A, CRTAC1, GARNL3, RAB3B, ADAMTSL1, MBD3, TPBG, ARC, CNTN1, ANO4, DPP6, PDE4D, DCAF6, ATP2C2, RPS2, HS3ST3B1, ABHD17A, PTH2R, MRFAP1, WTIP, HCN1, CDKN2D, BCL6, DNAJC5G, GPD2, MAN2A1, DNAJA1, SNCA, ARHGAP10, NME7, GPR37L1, GPR161, DYNLL1, ELMOD1, DMD, PKD2L1, MGLL, CRIM1, CA11, CELF4, SCAI, ASCL1, PGCKA1, ALDOA, PIK3C2G, FBXO34, C10orf67, RUNX1, PLCH2, PTK2, SLC22A10, RASGEF1C, NUDT4, SMARCA2, TRIM22, SYTL2, CAMK2A, AP1S1, CAPS2, MEIS2, CNGB1, CFL1, ST3GAL1, GYG2, PRSS3, GRB14, CUX2, FMNL2, MYT1L, ARHGEF28, VCAN, ANXA6, CYP1B1, PRR16, MRPS26, DOK5, KCNH8, CCDC106, SLC2A3, PPARGC1A, COL5A2, GPR158, EDNRA, CACNA1A, UBC, GPR63, LHX2, LRRTM3, SLIT2, PPFIA2, EIF4A2, MLLT11, PHACTR3, CFAP418, ELK3, MAMDC2, EPB41L2, NAP1L2, CHRM3, SMYD2, CKMT2, STYK1, EPB41L4A, VWA5A, FRMPD2, SORBS1, VSTM2A, LGALS1, GPC6, RGL1, TESK2, SLC35F3, ABCC9, NTRK2, NPSR1, TANC2, SLC47A1, SULF2, SULF1, CNDP1, MAP1B, ZBTB16, CMTM8, PRKAR1B, CHSY3, REEP5, FOS, ETS1, HRAS, DENND2A, GABRG1, MBP, NUAK1, ADAMTS4, RPL15, ADRA1D, ATF7IP2, EPHX4, SNTB1, UGT8, TRPS1, CPNE9, DCBLD2, TLE1, CALN1, C10orf90, SWAP70, SCN1B, CX3CL1, AFF3, KCNK3, TRABD2A, LINGO2, LMO3, CPNE6, GABRA2, SERINC1, CDH2, UST, TMSB10, TMTC2, FMN1, LAGE3, EYS, PTPRD, HTR1E, RASGRP1, CUX1, LDB2, LYNX1, PHYHIP, BCL11B, NPY1R, CDC40, FBXL15, KIAA1217, LYPD6B, DNAJB1, NFAT5, ZC3H8, HS3ST4, SLC19A2, MARCKS, GPRIN3, SERPINE2, TENM1, PDGFD, CYP46A1, MTHFD2L, SHROOM4, SH3GL2, PTGIS, ARL15, HCRTR2, MYRIP, SNTG1, MDFIC, PCSK6, PDS5B, TMEM132B, TESC, SLC8A1, GUCY1A2, DDX24, MAP7, ANTXR1, CBLN4, TMOD1, NRG1, RASL11B, SERINC5, NTN4, ADAMTSL3, AGAP2, CBLN2, PRKAG2, MREG, ITPR1, FAM110B, CAMK1D, ESRRG, SNCG, PHF11, PSME4, RPRML, VPS41, THUMPD2, NRXN3, LRP8, RCAN2, EEF1A2, GRM7, CCDC184, STX1A, AURKAIP1, RBFOX1, SEMA6D, HTR1F, NAV3, ACOT11, RERGL, PLCXD3, PPDPF, ZBTB7C, CSMD1, CIT, EXOC6B, CARD11, PDE3B, PAMR1, ITM2B, ASAP2, PCDH17, DIRAS2, MT-ATP6, ATP6V0B, KALRN, EEF2, MSRA, SLC12A8, GNG3, FEZF2, SPARCL1, CREB3L2, KLHL1, MEIS1, BPGM, DAB1, ACTN4, ATP8A2, MPL, AGAP3, RPL13, CACNA1E, PTPRN2, GAD2, KLHL32, FNBP1L, SGK1, KCNQ2, TNFRSF14, PHF21B, LIN7A, KCNMB2, PGAM1, OTOGL, GRIK3, NRG3, TNNT2, CDH22, ZEB2, SLC38A11, HPCAL1, UCHL1, STXBP6, TMSB4X, LPP, PNISR, TBC1D32, TMEM65, SYNPR, TMEM178A, SOBP, LRAT, DLG2, ASPH, CMTM4, GRIA3, KHDRBS3, FOXO1, LAMB1, CDK19, RAB26, SSBP3, PBX1, TENM3, GAB1, ANKRD18A, BACE2, NDST3, JUNB, HSPB8, COX7C, NAPEPLD, ADCYAP1R1, GRM3, CBLB, SLIT3, COL22A1, LDHB, LAMA2, RAB3A, ITGA11, PRICKLE2, VRK2, CACNA1C, ZNF462, RAB3IP, SOX6, TRIM36, FTL, ADCY2, TMEM178B, PDE9A, TMEM132D, DOCK10, GABRG3, HSPH1, ATP1B1, TAC1, PLCL2, CHPF, GABRB1, SEMA5B, TPPP, RUNX2, TIMP3, STEAP2, PCDH10, MCTP1, ST3GAL6, FOXO3, GABRA3, SNED1, LSAMP, SV2B, KIFC2, FAT4, ARHGDIG, MPPED2, IGFBP5, PTGFRN, TTC6, ABCB1, SOD1, GRIN2A, BARX2, NTM, BMPER, LUZP2, COL12A1, GLCE, CAMK2B, ITGA4, LDLRAD4, TTC28, PTPRF, CLMP, TFDP2, HTR2C, KIF13A, FHOD3, FSCN1, GLDN, ITPK1, ARHGAP29, CNTN5, ZNF184, DOCK4, RPS6KA2, FSHR, SLC39A10, ADAMTS19, TGFBR3L, REEP3, LRRC4C, SIPA1L1, CD53, TOX, GRIP1, NRGN, TUSC3, CXXC4, VAV2, MRC2, DPY19L1, ALDH1A1, ARHGAP26, S100B, ASIC2, FAT3, DCLK2, FAIM2, EIF4A3, CALD1, ARG2, THEMIS, MOG, ANKS1B, KCNIP1, TRPC3, KCNN2, NTRK3, HDAC9, CHST11, VIPR2, SLC8A3, KHDRBS2, GDA, PLEKHH1, LRRN3, DSG2, SYN3, ATP2B2, PHYHIPL, HRK, PCDH8, RASA2, SLCO1A2, PCDH11Y, SLC24A4, PDE1C, CCDC3, NIN, RAPGEF2, OLFM2, PIP4K2A, FUT9, PTN, PITPNC1, DNAI1, CD63, TTC39C, MAP1LC3A, SLC26A3, RCSD1, MT-ND3, NXPH3, GUCA1C, NETO2, MET, SDC3, VAT1L, NRXN2, KLC2, DHCR24, GNG2, GPM6A, SNTB2, CACNA1B, PGP, EXPH5, B3GALT2, FAM13C, KCNT2, GABRA1, ATP8B1, CALB1, MIB2, PLEKHA7, RAPGEF5, SFMBT2, ARHGAP6, CERCAM, MT-ND4L, PTPRE, P2RY14, ADCY8, SCD, TPRG1, SNAP25, UGP2, PPP2R1A, HSPB1, IMMP2L, EGR4, PTPRN, LDB3, ARID1B, CSGALNACT1, SORL1, HPSE2, ISLR2, YWHAH, CNTNAP5, ADAMTS12, ATF3, EDARADD, HS3ST5, NCAM1, PAH, CACHD1, RASAL2, NAPB, DLGAP1, NTNG1, CNTNAP3, MAPK1, HPCA, USP22, NR4A3, RAPGEF4, DYNLRB1, CDH6, RORB, GPRC5B, PELI2, MAPK4, LPGAT1, ST8SIA2, PCBP3, EPB41L3, PTPRR, COL4A2, CSMD2, TIAM1, RHOBTB1, ADAM12, CCK, NDFIP2, KIF16B, MYT1, HECW2, NAF1, PALLD, NEGR1, GALNT13, UNC13C, CSRP1, ROBO3, ZNF331, ZNF385B, UBE2E3, WLS, GRIA1, SEMA3C, PCSK5, FOSL2, SLC9A9, SLC29A4, CHST8, PDZD4, NAV2, OCIAD1, ZFPM2, FLRT3, FAM13A, SNX25, SRGAP3, RNF150, TSPAN9, SYNE1, DGKA, MZT2B, BACH2, CADPS, AUTS2, NFIB, PTPRT, STMN2, RALGPS2, FRMD6, CDH10, LAMA4, FFAR4, BMPR1B, B3GAT2, CTNNA2, ADAP1, PCDH15, MYO1B, ACVR1C, MRPL41, STK39, MOXD1, SLC39A11, IL1RAP, PARM1, PDXDC1, COL6A1, MCTP2, FARP1, TEK, NRXN1, MAGI2, TSPAN7, SOHLH1, PAPSS2, NYAP2, PPP3CA, BANP, EFNA5, RIC3, ITPKA, CD36, CACNG5, NAB1, EPHA6, CHN1, RUNX1T1, KIAA1958, PPP1R14A, OSBPL3, TMEM144, TSC22D4, FRMD5, TAGLN3, DNAJB2, NICOL1, ZSWIM6, SCN1A, PCLO, SLITRK4, PPM1E, GRIN2B, DZIP3, UTRN, PLEKHG1, OLFM1, CERS6, NCALD, CNR1, MYO10, ZNF516, SGCZ, TTF2, MERTK, SRP14, FXYD7, LAMP2, NFIA, PDGFC, GABRG2, ENO1, IPCEF1, MS4A13, SYP, CEBPD, DPF3, ARL6, VSTM2L, MT-ND6, ARNT2, SLC18B1, KCNG1, PKNOX2, PTPRU, ETV1, YWHAG, PTGR1, NPTX2, L3MBTL4, MAST3, C1QL2, RARB, CLSTN2, GTF2IRD2B, SLC25A37, IDS, NEK10, LIMCH1, SLC20A1, UBB, PLAGL1, GNAS, TLK1, MT-ND4, BICC1, KIRREL3, CHCHD10, DUSP6, FHIT, RILPL2, DAAM2, UNC13B, DRC11, SPARC, DYSF, SLC7A14, WDR19, BTBD3, BICD1, DKK3, SPRED1, ZNF804B, KAZN, WDR86, SSBP2, SLC12A5, ZNF704, GRIK4, CADM1, RGS2, FABP7, PRKG1, SEZ6, SLC24A2, GNPTAB, LNX1, GUK1, CLDN11, SOX5, KCNH4, LRFN5, ZEB1, GRID2, INTS1, LMO4, DDRGK1, ATP6AP2, RHBDD2, CXCL14, DLG4, BRINP2, CTNNAL1, TSPAN17, KLF10, KCND3, FRMD4A, ARPP21, OBSCN, CPNE8, GAS2L3, RAB11FIP1, BRINP1, FTH1, CDC14B, TDO2, KCNG3, RAB40B, RHOBTB2, ARHGDIA, ELAVL4, GBE1, DTNB, RTN3, PJA2, STXBP5L, NRCAM, NCK2, RHOBTB3, SPDYE2, ARAP2, CHRNB3, KCNB2, SEC24D, LRRC55, TMEM196, RTKN2, ARPP19, OPCML, GULP1, ROBO2, ARFGAP1, PCDH7, SPAG16, RORA, KRT17, ACAP3, FAM3C, GABARAPL2, LSM4, KLF12, SPON1, GREM2, SYT2, RYR2, SLC4A4, PRMT9, GRM1

Column: CTM2-12-e886-s009.xlsx-Lizard-Regulatory_Gene
Genes (379): MGA, TAX1BP1, ZNF704, BHLHE41, PRDM11, SSRP1, NCOR2, ATF2, MAX, HMG20A, DNAJC2, CSDC2, ID3, TSC22D1, GMEB2, HMGXB3, MEF2A, GTF3A, MIER1, WDHD1, ZNF653, MYSM1, ZBTB47, CPEB1, REST, MBD4, NFKB1, NR1D1, CSRNP1, ZNF362, AHR, FOXP1, ZNF462, ATF6, ZBTB7A, ZBTB38, BMAL2, SP4, HLF, RARB, FOSL2, MYT1, BBX, TRPS1, GATAD1, TEAD1, SMARCC1, RFX3, ZBTB33, YY1, ARID4B, ZNF783, ADNP, BAZ2A, CTCF, ATF7, TSC22D2, PROX1, THAP4, ZNF644, THRB, GATAD2B, SETDB2, CAMTA1, ZFP91, ZNF276, TP53, PRDM2, ZNF800, YEATS4, NEUROD2, GZF1, BAZ2B, KLF12, ID2, ZNF571, FOXJ2, L3MBTL1, BCL11B, MTA2, TOX3, MEF2C, ARID1A, TERF2, IRF2, MAFG, MEIS2, POU3F3, AHCTF1, HIVEP2, ZBTB8A, CARHSP1, SMAD5, TADA2B, HMGB1, TCF25, KLF8, SPDEF, TSC22D3, ZNF639, MLX, KLF11, ZNF189, ZNF410, ZNF831, CREBZF, EMX1, TULP3, MAFK, SMARCA1, CSDE1, ERF, SOX9, CREB3L2, SMAD3, ARNT, ATF1, UBTF, MAZ, CREM, ZNF215, KLF9, CEBPG, MEF2D, SETBP1, NPAS2, POU6F1, ETS2, ZFHX2, TBR1, POU2F2, ZBTB4, HIVEP1, RLF, BACH2, MXD1, HIF3A, SOX8, TUB, ZNF467, BCLAF1, PKNOX1, LITAF, PURG, JUND, JAZF1, ZXDC, NFIC, BACH1, ZMIZ2, ZBTB43, CIZ1, NCOR1, BCL6, AFF1, ST18, NR4A2, VEZF1, AEBP2, PKNOX2, KHSRP, PBX1, MYEF2, NFRKB, ZEB2, DNAJC1, PRDM15, HIVEP3, MTA1, FOSB, MBD3, POU3F2, MYT1L, SETDB1, ATF4, JUN, PIAS1, NFIX, ZBTB10, GABPA, ZBTB44, ATF6B, ARID2, LRRFIP1, SOX11, MITF, TFDP1, TOX2, TFE3, PHTF1, ZNF281, STAT1, TULP4, ZNF341, RFX5, CREB3L1, CSRNP3, SREBF2, E2F6, SUB1, ZBTB16, RCOR3, NCOA1, NFYB, HES1, PLSCR1, NR4A3, THAP1, NR4A1, LRRFIP2, KIAA1549, LYAR, ZNF398, BHLHE40, AFF4, PBX4, HMGB3, ZGPAT, MYNN, NR3C1, ZNF622, TFB1M, TEF, ZEB1, ZNF827, NFX1, SP2, ARID3B, CC2D1A, ZNF518B, HMBOX1, ZBTB41, AFF3, E2F4, EGR3, ZBTB35, IKZF4, RCOR2, HIF1A, FOXG1, NFIL3, TMF1, CREBL2, MYC, MIER3, CCDC88A, ELF2, BCL11A, FOXN1, SFPQ, NME2, CSRNP2, ZSCAN29, SMAD1, ZHX1, ZNF148, ZNF507, SOX5, CIC, TFAM, SP3, USF1, TOX4, SMARCC2, NFXL1, ZBTB25, NR2F2, FOS, HSF2, PBRM1, BLZF1, RBPJL, ID4, ZNF608, MXI1, ZNF614, ZBTB11, ZNF618, PHB1, LCORL, ARID4A, GTF2I, GPBP1, TCF7, NFE2L2, MLLT10, RCOR1, CEBPZ, ATMIN, SMARCE1, ZBTB6, ZBTB24, MAFF, PREB, LCOR, CDC5L, MECP2, ZBTB20, SATB1, USF2, ZBTB2, ZHX3, HMGB2, NFIB, ZBTB1, ZNF652, NR1D2, TCF4, RFX7, NKRF, CUX1, ZNF236, KLF6, NFYA, ZFX, MNT, JARID2, ARID1B, NR3C2, ZFHX4, TFCP2, RFXANK, ZNF706, THAP5, RXRB, PBX2, FOXK2, LHX9, ZNF292, PMS1, ARNT2, ZNF318, CLOCK, ZNF711, AFF2, ZMIZ1, WIZ, PRDM8, NFAT5, PIAS2, HDX, MYCN, ZNF326, NR2C2, NEUROD6, NR2F1, PURA, HMGXB4, TCF12, DMTF1, ARID5B, DDIT3, ZNF532, SMAD4, POU2F1, ZNF609, ZFAT, SREBF1, STAT2, ZNF512B, BHLHE22, ZFPM2, RERE, ATF5, NFYC, GABPB2, CREBRF, ZNF500, SMARCAL1, EMX2, ZBTB37, LYL1, THYN1, ZNF143, ZNF93, TET2, NFE2L1, ZNF511, FOXO6

Column: CTM2-12-e886-s009.xlsx-Rhesus_monkey-Regulatory_Gene
Genes (64): MBD3, NR3C2, MLLT10, AFF3, CUX1, NPAS3, EGR1, LRRFIP1, NFAT5, MEF2C, ARID1B, SMAD3, ZFPM2, RFX3, NR1D1, ZNF609, NFIX, PPARG, ZNF608, NFE2L1, FOXP2, DACH1, ESR2, ZEB2, RORB, ZNF385B, TOX, GTF2I, NFIB, SATB2, NCOA1, MYT1L, ID2, MEIS2, L3MBTL4, TCF4, NR3C1, ZBTB18, TSC22D1, ETV1, ETV5, ZFHX3, THRB, PBX1, BCL11B, FOXN3, TFDP2, CUX2, TRPS1, ETS1, BHLHE40, ZNF827, SOX5, RUNX2, BCL11A, POU6F2, NFIA, SATB1, RERE, KMT2C, TSHZ2, PEG3, PURA, ZHX2

Column: CTM2-12-e886-s009.xlsx-Rhesus_monkey-Target_Gene
Genes (1159): LY6H, CYC1, SPRN, ABLIM1, RIT2, SMAD3, RASGRP1, KCTD16, GSKIP, PPP2R1A, HECW1, EPHA3, RUNX2, HNRNPR, SV2B, CNTNAP5, NBEA, OLFM3, MADD, HPCA, NRXN3, GSTP1, ARHGEF9, DNAH2, SORBS1, EPHA6, EML1, BCAS3, OSBPL1A, DNAJB6, SLC39A10, IL1RAPL1, CHGA, GOLGA7B, NCKAP1, ADARB2, FKBP8, ITPR1, PEA15, MPPED2, ANAPC11, ACTR2, L1CAM, SHROOM2, DIAPH2, SYNJ1, ADAMTS3, GABBR1, LY6E, PCSK2, ETV1, SLC22A17, SMG6, LMO3, BAIAP2, KCTD17, COX8A, MACROD2, RPL32, ASGR1, GRM3, ARHGAP6, FBXO31, DOCK9, TMEM131L, RPL36, NEFL, FOXN3, UCHL1, YWHAZ, KRT14, SH3GL2, TMEM59L, EPHA5, MRFAP1, TSPAN5, DLC1, STMN4, SATB1, TLE4, CBX7, SMYD3, VOPP1, NDRG4, NELL1, CAMK4, CDH18, ACTG1, ZNF804A, NPDC1, NLGN1, NCDN, MDGA2, TTC28, CBLN4, RHAG, ARL15, CAPRIN1, TMEM106B, ADAMTS16, NUDT4, ANXA6, CHN1, LARGE1, CDKN2D, RPS16, TMEM63B, CNKSR3, PLXNA1, ARHGDIA, DUSP26, EIF2B5, KCNJ6, ITGA6, CABP1, FRMPD2, STMN2, NCAM2, ABLIM2, ATP8B1, NUAK1, PDE10A, CDK18, CDK17, FRMD4A, GNAS, NBL1, RPS15, SLC6A1, ATP8A2, MRPL38, DEAF1, CTNND1, IL1RAPL2, GABRA2, WDR7, CHRM3, ISCA1, FRMPD4, APLP1, LRRTM3, CERS6, AUP1, RPL35, HECTD4, CACNB4, ADGRL1, DSCAML1, RPS15A, DOCK3, NFIB, ACTR1A, OAZ2, ATCAY, NDFIP2, ITPR2, DYNC1LI2, GRK2, SRP14, NTRK2, RGS14, PHLDB2, TRIM9, RPS14, TRIM2, MT-ND4, RTBDN, AZIN1, COX5A, DKK3, ATP1B2, CDK5R1, SMARCA1, PLEKHA5, AGAP3, NME7, DDX41, FSCN1, PTCHD4, RPS28, CHST9, DGKI, PID1, CACNB1, VSTM2L, EXTL3, CCDC60, TSPYL4, CADPS2, HTR2A, NPTXR, CDH24, PLCB4, PCSK1, TLE2, YPEL3, CTNNA2, HMGN3, SLC17A7, CA10, EIF4G3, ADGRB2, NFIA, LENG8, P4HTM, SNAP25, ATP1A3, CTNND2, CCBE1, RPL36A, DYNLL1, LRRFIP1, GIT1, ATP9A, FOXP2, RNLS, IL1RAP, GSTM3, DDHD1, GRID2, CDK14, GRM5, SYT17, TUBB2B, KAZN, PPP3CA, USP11, ARHGAP35, GPR83, DOCK4, MCC, TWIST1, GABRG3, TCERG1L, KIF5C, HSPA8, RPL10A, KAT2A, R3HDM2, SLC1A3, LYST, SCN1B, THSD7A, OXR1, MMD2, ASTN1, TSPAN13, CAMK2B, PLEKHA2, SYP, PDZRN4, BTNL8, MYCBP2, ENSA, PIK3R1, MLLT3, TOLLIP, CAMKV, TMTC1, KCNH1, SORCS1, AGBL4, RAPGEF5, PPP1R9B, NRXN1, BCL2L2, SIPA1L1, SEMA3A, PDZRN3, STEAP2, BRSK2, MT-CO1, FASN, PCSK1N, RNF11, PPP3CB, NRG1, C2CD2L, CLTC, ATRNL1, PPFIBP1, NR1D1, RIMS3, RPS9, CD200, HRH1, NXPH2, NTM, TLK1, DYNC1I1, ARL8A, EI24, RABL6, GLRB, DDX17, GLRA3, GPM6A, PKNOX2, NECTIN3, WFIKKN1, CLIP2, HNRNPH1, MAGED4B, SMIM10L2A, NLK, SLC6A17, PTGDS, TMEM108, CNTN5, MEF2A, CFL1, EIF4G2, IP6K1, COX7C, NRCAM, SORBS2, GAPDH, MLIP, HSF4, CLASP2, RORB, PNMA8A, SCN3B, FBXO15, POLR2E, COL12A1, NPTX1, KCNQ5, TPT1, ADK, HDAC10, UBR3, CAMK2A, GARNL3, MARCKS, MT-CO2, NCALD, TESK2, ZMAT4, ELAVL4, PPP2R5C, WDR47, ITFG1, GNG3, PRKAR1A, ADGRV1, B4GAT1, VPS35, TMEM178B, GAB1, MAP4, CHL1, IGFBP5, B3GAT1, PDE4B, FBN2, PPP2CB, AUTS2, KCNJ4, SYT1, MYLK, ITM2C, AHCYL2, CREB5, VWC2L, ARL8B, CALM3, MAP7, GSTM2, KLHL8, HOMER1, PRKCA, ASTN2, CAPS2, DNMT1, DCTN1, MYO16, FGF12, ATP5PF, GDI1, PDZD2, SEZ6L2, PCP4L1, SYBU, SORCS3, ZMYND11, CST3, GALNT17, ETS1, DIRAS2, CRIP2, CANX, SYT5, KITLG, ACVR1B, DNM3, CDH20, CHD5, RPS7, KCNQ1, TUBA4A, SLC12A3, ADCY2, CCDC85A, KIRREL3, TSPYL2, SLC1A2, TCF12, ETV5, CDH6, ADGRL3, LRCH1, SPARCL1, CDK16, ACTN1, CAP2, SEMA5A, LRRTM4, CDIPT, PPP2R2C, PGM2L1, SEZ6L, SYNPR, MEF2C, RPS8, RTN4RL1, TUBA1B, TRHDE, HAGHL, GMFB, FSTL5, PHYHIP, TRAPPC1, GPRIN3, PLCH1, ARC, SUMO2, NDST3, MOB2, ARNT2, GNAO1, MCTP1, CTDSPL, LRRN3, RAB24, LGI3, PDE7B, USP22, HNRNPDL, HSP90AB1, POU6F2, QKI, PRKACB, MAP1B, FBXL17, ITGA8, PLCXD2, COX4I1, EDIL3, PHF1, PTK2B, MED12L, GPR158, SIK3, SULF2, NALCN, OLFM2, SPOCK1, XYLT1, FGFR1OP2, SCG5, UBTF, PPFIA2, WFS1, SPHKAP, ZFHX4, FAM13C, SLIT2, DBNL, NAPA, EYS, FMNL2, UBE2E2, DIAPH3, NEGR1, FLOT1, TGFB1, STMN1, TUBB4A, CLSTN3, GALNTL6, GJA1, ARL2, TMEM25, ACTB, ERBB4, GPC6, NRGN, RABGAP1L, DAPK1, LIMCH1, CNIH2, CPEB4, TTR, NCEH1, CDH13, CACNA2D3, COX7A2, ZNF608, RABEP1, MAPT, GRM8, RNF150, PRKD1, PARP6, FLRT2, ASH1L, BASP1, PAPSS2, C1QL2, KIF5A, TSHZ3, CNTN1, COXFA4, SYT7, RNASEK, SFMBT2, MYT1L, ZNF385B, ARHGAP32, ALDOC, RPL28, PIP4K2B, YWHAG, IQSEC1, NALF1, CTBP1, SLC4A3, FRMD5, SLC10A7, PNKD, STAG1, HAPLN4, FAM13A, PLP1, KHDRBS3, SLC44A5, CHCHD10, XKR6, PPP3R1, GABRB2, FBXL16, STOML1, CADPS, SAMD5, EMC6, DCC, ANKRD11, TJP2, MYO1D, YWHAB, PTPRK, EIF5A, HEY1, GHITM, CDK2AP1, MCF2L2, MGAT5B, NEUROD1, RCN2, LUZP2, SH3GLB2, TPGS2, ZMAT2, MIF, CPNE4, NKAIN3, FAM131B, IDH3A, RER1, SCN2A, LHFPL3, APP, MAN1C1, UBB, MTCH1, ANO4, MAPRE2, SLC2A13, ZBTB18, PREX1, SENP6, SLC25A29, CORT, SLC2A11, MBOAT2, SUPT3H, FAIM2, KCNN3, RUNDC3A, DPP10, ADCY1, NEFM, RIMS2, NR3C1, PPARG, RBBP4, CALM2, CYP46A1, RPS26, PRKG1, SLITRK4, CUX1, OLFM1, RTN3, SEMA3E, HTR1E, CAMKK1, RTN4, VGF, OSBPL6, SH3RF2, CSPP1, PTPRD, EFR3A, MLLT10, CTNNA3, PLD3, PLCL1, SLC39A3, DPP6, FCGR2B, YJEFN3, SCAMP1, TCF4, XRCC6, THSD4, RPL10, HINT1, GRIA3, CYFIP2, TIMM13, SBF2, PTPRG, ROGDI, CCSER1, RXFP1, PSD, SSH2, ZFHX3, ZFPM2, ZFAND3, PAK1, GRIN2B, CACNA1A, MAGI1, UST, HERC1, SERPINE2, PLPPR1, ENC1, NTRK3, GABRB3, RABAC1, RYR2, EGR1, PCP4, ZEB2, SCAI, GLCCI1, CDH2, KIF26B, DYNLL2, PRKCB, NECAB1, ANKS1B, GABARAPL1, SPCS1, MT3, CPNE6, WDR83OS, NPEPPS, STAU2, CRMP1, ZNF609, EMC9, ASIC2, PDE2A, TYRO3, CADM3, UBE2D3, RHBDL3, ATXN1, KCTD2, UBL3, PLK2, CHRM2, BEX4, ETS2, PCDH9, FBXL6, ATP2B3, KRT10, MT-CYB, RAD21, ST6GALNAC5, MED13L, NR3C2, MAOB, PPP2CA, ZNF385D, LTB, GRIN1, SNAP91, KLC2, GPC5, APC2, WBP2, PDP1, FTH1, PTCH2, SLC6A7, R3HDM1, KCTD8, DHCR24, ANK2, PLCXD3, TANC2, LYNX1-SLURP2, EIF4A2, COQ8A, DPY19L1, FSTL4, CACNB2, NOVA1, NRXN2, PSMD1, ALDOA, NDUFB10, ABI2, SHISA9, GAD1, RYR3, DDX24, EPHA4, CUTA, SOD2, SYN2, KLF13, DCLK2, LHFPL6, OSBPL3, SYT4, IQCJ, MAP1A, OPCML, TMED10, METTL23, FAM163B, MORF4L1, GRIA1, MXRA7, ARHGAP10, TRMT112, CSMD2, B4GALT6, TMEM151B, AKAP6, CAMKK2, SDCBP, DAB1, CADM1, CHRNB2, PDE1A, KCNQ3, KXD1, PEX5L, BABAM2, NELL2, DLG1, KCNT2, CMIP, G3BP2, STRBP, PPP2R2B, NSUN4, MDP1, GPX4, LAD1, STXBP1, BRK1, H2AZ1, NUCLEOLIN, RTN1, COL11A1, CTIF, CAMK2D, PPP4R4, AKT3, HDAC9, FRY, KCNIP4, RGS6, SYNE1, NFAT5, FOCAD, DCHS2, TMEM205, CNTNAP2, TTYH3, PTPA, EFNA5, TBC1D24, TPM3, MT-ATP6, CCK, SATB2, DOK6, ARHGEF25, PCDH8, SPOCK2, SIPA1L3, NDFIP1, NRIP1, PSAP, KCNN2, PAFAH1B1, FARP1, BIN1, CEP70, IGSF8, TUBB4B, BCL11A, ATXN7L3, MAN1B1, MTPN, GPM6B, DYNLRB1, CAMK1D, PURA, HPCAL1, RAB3A, SERINC3, C1QTNF4, PDZD4, PLCB1, GNAZ, SLC8A1, BTBD9, CHSY3, INSIG2, KCNH5, GALNT14, HPCAL4, WLS, SLC24A2, KIF3C, TMEM132D, MLF2, KNDC1, CDON, MMD, GRIK2, LSAMP, DACH1, VAMP2, PDE4D, PAPSS1, GOLPH3, NEUROD6, COX6C, SUSD6, ROBO2, RANGAP1, MBD3, SYNGR1, ATP6V1E1, TMEM248, SYN3, TSPAN14, DGKZ, SHANK2, ATP1A1, RPL8, GRIN3A, CHP1, ATP6V1B2, TRPM3, MACF1, ERC2, TOX, ELAVL2, RALYL, SPTBN4, EPB41L2, AK5, RCAN2, FAT4, KALRN, KCNAB1, RNF187, COPS7A, DTNB, LRRC7, MMP16, DLG4, TENM2, TUBB, PACSIN1, CORO6, OPRM1, RPL37A, SHOC2, SLIT1, ID2, DCLK1, MT-ND5, LARP4, GABBR2, POGZ, PLPPR4, APLP2, SEC62, PSD3, CDH12, ZBTB16, TECR, SLMAP, MAST4, SMARCA2, PRRT2, RAD23B, ERC1, PHACTR1, MT-CO3, RHBDD2, KCND2, MAPK9, PCSK6, CHN2, CUX2, MEIS2, RBFOX1, RFX3, CXCL14, NYAP2, SLC4A4, RASL10A, LINGO1, GRM4, GLS, MATR3, SPATS2L, RAB12, PAK5, OVCH1, ZFTRAF1, CACNA1E, CDKL5, NDUFB4, ATP6V0B, CSMD1, CDH22, SLC35F1, TENM3, UNC79, PHPT1, GALNT18, MAPK10, APOO, GRIA2, PFKL, RDH5, NFIX, STXBP5L, SDC3, RHBDL1, GRINA, PLCG2, FGF14, GRB14, BSCL2, SGCZ, HIBADH, PCLO, AFF3, TRPS1, TUBB3, NKAIN2, NSF, BHLHE40, MAP2, PKP4, BRSK1, ARHGAP26, AGPAT1, CNTN6, MAN1A1, FAM184B, MAGI2, CXXC4, CLSTN2, PRPF19, ANO3, CEND1, SPOCK3, CBLN2, ZNF770, RHOBTB2, RASSF3, CBX6, GRIP1, LDB2, BEX1, ST6GAL1, NTNG1, SNN, APOE, SNRNP70, NAP1L1, NSUN6, CNTN3, SCAMP5, RAPGEF4, CNKSR2, RGS7, DNAJB13, SPRYD3, KCNH7, SEMA6D, BANF1, NAPB, TUBA1A, DGKB, B4GALNT3, TAGLN3, RPLP2, KCNA2, GPATCH8, LRP1B, GPHN, CELF1, LRRC4C, DMD, PTPRO, ELMO1, ARF5, DGKH, CHST1, FMR1, ACTR1B, CSRNP3, CD53, NEDD4L, RASGRF2, DGKG, KLC1, ATP2B1, PRNP, CADM2, STXBP5, SNTG1, PRR16, PGAM1, ARPP21, AP3M2, TSPAN15, TFDP2, NAA15, NEK10, PCYT2, PTPRT, COBL, ITGA4, SNTG2, COL19A1, TSPAN7, CDH10, DPYSL2, CDC42BPA, TSC2, CD99L2, VSNL1, FGFR1, RUNX1T1, LRRC8B, ROCK2, PREPL, GPRASP2, CACNA1B, CACNA2D1, SST, VAV3, PINK1, KCNC2, MAPK3, UNC5D, CSMD3, JMJD1C, KCTD1, PTK2, YWHAE, CDH8, ANK3, ACAP2, MYRIP, CALB1, KIAA1217, MGAT3, PEG3, PAM, KCNAB2, SPON2, FMN1, NOL4, RORA, COL26A1, DPYD, ROBO1, NDUFB1, NFE2L1, SLC4A10, SESN3, ERH, TNRC6C, INA, PTPRN, CPNE9, CDH9, CALM1, SLIT3, TSHZ2, CLU, PBX1, DLG2, AP2A2, NCAM1, RETREG1, ARPP19, EEF2, PRKCG, SULT4A1, GRIA4, NUCKS1, GRM7, ATP1B1, KCNB2, CNIH3, SLC30A3, TMEFF2, HTR1F, PIN1, SV2C, PAFAH1B2, SAMD12, SNCB, MT-ND6, FBXL3, SLC25A22

Column: CTM2-12-e886-s009.xlsx-Mink-Regulatory_Gene
Genes (350): SETDB1, KLF7, THAP2, ZFP64, ATMIN, NFAT5, PPARD, GABPB1, ZNF207, DNAJC1, AEBP2, SP3, AR, PRDM15, AFF1, AFF4, ZNF513, SATB2, SP4, SON, RERE, NKRF, TSHZ2, ESRRG, SUB1, NR1D1, SMAD5, NR4A1, KLF5, ZNF786, CUX1, ATF6, DBP, ZNF521, PRDM5, KMT2C, MYRFL, TERF1, ZNF408, LRRFIP1, BMAL1, ZNF711, THAP6, MLLT10, ZNF250, NFYA, TRPS1, LEF1, TMF1, PBX1, IRF9, NFIX, ZNF605, CBFB, DNAJC2, BARX2, TBR1, SMAD4, EMX1, ZBTB4, NR3C2, CLOCK, SNAPC4, DEAF1, ZNF660, FEZF2, ZNF45, GATAD2A, ZNF667, ZNF579, THAP9, TCF7L2, ZNF484, NR3C1, STAT1, RBPJ, CREBZF, PHTF1, ZNF462, GCFC2, L3MBTL4, ZNF502, PLAGL1, PIAS1, ETV1, ONECUT2, ZNF182, ZNF483, MTA3, RCOR3, SIX5, ERG, UBP1, GLI4, CSRNP3, ZNF771, MYSM1, USF2, RFXANK, NR2F1, FOXN2, CPEB1, CEBPD, RORB, MEIS2, MIER1, ZNF266, ZNF710, ZNF410, MYEF2, ZNF800, TULP4, TUB, CCDC88A, ZEB1, NFX1, SOX6, POU2F1, HMGXB4, WDHD1, TSC22D1, ZNF697, THAP3, FOSL2, NPAS2, ZFAT, RFX3, NFXL1, SMAD3, TSHZ3, RARB, PIAS2, TOX, ZFP36L2, ZNF655, ZNF280B, ZBTB45, ZNF202, MAFG, SP1, GLIS3, UBTF, NFATC3, ZNF512, ELK1, JDP2, L3MBTL3, MXD1, MIER3, HMBOX1, HIVEP2, ZBTB48, ZBTB7A, THAP7, ZFHX4, ATF4, FOXF2, TRERF1, TFDP2, ZSCAN20, CENPS, TCF4, MITF, ETV6, ETV5, TCF12, NR4A3, NCOR1, DACH1, FOXO3, SOX5, NFKB1, ZNF473, ZNF567, STAT3, ZNF169, MEF2A, ZBTB11, BCL11B, ZBTB18, CAMTA1, HSF2, WIZ, PRDM1, TET2, NRF1, ZSCAN25, ZNF189, ZFP82, ARID4A, GABPA, KLF12, ZNF576, CREB5, BBX, NFYB, BMAL2, LRRFIP2, ARID5B, ZNF18, STAT4, ZNFX1, PKNOX2, TTF1, POU6F2, ZNF24, MEF2D, YY1, ZNF821, ZNF277, SETDB2, ZNF782, JUN, PEG3, ZNF395, ZNF608, HMGA1, PMS1, SMAD7, ZNF554, ZNF326, NR2C1, PPARG, ZNF79, ZNF573, NR1H2, NR1D2, MXI1, ZNF574, RORA, THRA, ZFPM2, ZFHX3, OVOL2, FOS, CREM, E2F4, JARID2, MAF1, MKX, ZFP3, ZNF438, GATAD2B, TFB1M, HEY1, SATB1, SMARCA1, TOX2, CREBL2, BCLAF1, MIS18BP1, FOSB, ZMIZ1, NFYC, MYT1L, SREBF2, PRDM11, ATF2, SFPQ, NFIB, GTF2I, KLF6, ZNF609, THRB, CARF, EGR2, ZNF532, FOXP2, HMG20A, ZNF829, MBD2, ZEB2, EBF4, AFF3, ZBTB16, ZBTB24, MTF1, E2F5, CDIP1, BHLHE40, CREB3L3, ZNF831, USF1, HIVEP1, SMARCC1, HIVEP3, NFE2L2, GLIS1, HSF5, LHX2, IKZF5, ZNF653, ZKSCAN1, ZNF318, ZNF385B, E2F3, HOPX, ZNF518A, FOXK1, BACH1, NFIA, NPAS4, GRHL1, TFCP2, FOXN3, HNF4G, ID2, MEF2C, ID4, ZBTB25, PBX4, PBX2, TAX1BP1, ZNF292, RUNX2, ZNF146, CUX2, KLF3, ZNF268, STAT2, FOXJ3, NR4A2, FOXO1, FOXP1, ZFP36L1, NME2, CIZ1, E2F6, ZBTB44, CSDE1, ARID1B, MYC, ZNF704, ARID1A, ST18, BCL11A, ZNF12, NPAS3, ZNF75D, ZNF174, EGR1, TOX3, NR2C2, IRF2, CSDC2, AFF2, SMARCC2, ZNF197, THYN1, GTF2IRD1
